Paper: PMC5297047
Source: Rummagene, which extracts columns of genes from supplementary tables. Genes are given as human symbols even where the study used another organism, and not in the table's order.

Column: 12864_2017_3518_MOESM4_ESM.xlsx-Significant_genes-Unnamed_2
Genes (617): ABCA12, ABCB11, ABCC8, ACAN, ACKR4, ACOT7, ACSL3, ACTRT2, ADAMTS10, ADAMTS13, ADAMTS9, ADCY2, ADCY5, ADCY8, ADD3, ADGRB2, ADGRB3, ADIPOQ, ADM2, ADRA1B, ADRA2C, ADRB3, AEBP1, AGL, AHNAK2, AK5, AKAP6, ALG13, ALKAL2, ALX4, AMPD3, ANGPTL2, ANGPTL6, ANK3, ANKEF1, ANKRD10, ANKRD2, ANKRD6, ANTXR2, ANXA5, AOX1, AP1S3, APOD, APOF, APOL4, AQP12A, AR, ARHGAP21, ARHGAP45, ARHGEF33, ARHGEF4, ARL4C, ARL4D, ARRDC2, ATP1A1, ATP1A3, ATP2A1, ATP9B, AVPR2, B3GNT2, BACH2, BATF3, BBS12, BCAR3, BCL11A, BCL7B, BCO1, BHLHE40, BLK, BLVRB, BMERB1, BNIP3, BSX, BTK, C10orf90, C1QTNF12, C1QTNF8, C3AR1, C5, C9, CALCR, CALCRL, CALD1, CAMKV, CANT1, CAP2, CAPG, CAPN2, CAPRIN2, CARTPT, CASR, CAST, CBLN1, CBX3, CCDC125, CCDC178, CCDC87, CCN1, CCNI, CD151, CD226, CD28, CD82, CDH13, CDH3, CENPV, CERS1, CFAP107, CFB, CHN2, CLDN4, CLDN5, CLDN7, CLDN8, CLIP3, CMKLR2, CNGB3, CNKSR1, COCH, COL11A1, COL17A1, COL24A1, COL28A1, COL4A1, COL4A2, COL5A3, COL6A1, COL8A1, COL9A2, CORO1C, CPLX3, CPNE4, CRACDL, CRHBP, CRYBA2, CSNK1E, CSPG4, CSPG5, CSRNP1, CSRP1, CTDSPL, CTH, CTSL, CUTA, CYB5R2, CYCS, CYFIP1, CYGB, CYP2J2, CYP2U1, CYTH1, DAB1, DACT1, DBX1, DCLK1, DCTN1, DCUN1D4, DCXR, DENND3, DGAT1, DHRS7C, DHX32, DIRAS3, DISP2, DLX3, DLX4, DMP1, DMXL2, DNAH1, DNAH5, DNAJC22, DNASE1L3, DNHD1, DRC11, DRC2, DUSP14, ECE1, EGF, ELFN1, ELN, EPHA4, ERBB2, ERC1, ESAM, ESYT1, EVPL, EVX1, EXO5, EXT2, EYA4, EZH1, EZR, F3, F5, FABP7, FAM167A, FAM169A, FAM47C, FANCD2, FASLG, FAT2, FCER1A, FEZ1, FGA, FGF11, FGF5, FGF8, FGFBP2, FGFR4, FHOD1, FLI1, FLVCR1, FMO5, FOXG1, FRMD3, FRRS1L, FRY, FSCN2, GABRR3, GALNT9, GALR1, GATA1, GATA2, GCSH, GDF3, GDF6, GGH, GHR, GJA1, GK5, GLUL, GPC4, GPNMB, GPR12, GPR151, GPR161, GPR17, GPR27, GRHPR, GRIK3, GRIN2B, GRM4, GULP1, HABP2, HBEGF, HBP1, HBZ, HCN3, HIBCH, HNMT, HOXA13, HOXA9, HPS1, HS3ST1, HS3ST3B1, HS3ST4, HS6ST3, HSBP1, HSD17B12, HSPA12B, HUNK, IFI27L2, IFIT1, IL12RB2, ING1, INPP5D, ISL1, ISLR2, ITGA1, ITGAM, JAK3, JAM3, KAT6B, KCNAB2, KCNC4, KCNJ13, KCNN1, KCTD4, KHDRBS3, KIAA1549L, KIF26A, KIF3C, KLF4, KLHDC8B, KMT5B, KRT8, LCP2, LCT, LCTL, LDLR, LGALS3BP, LGR4, LIMK2, LIPE, LMNA, LMO2, LMTK1, LMX1B, LRFN4, LRRC10B, LRRN1, LRTM1, LSAMP, LSM1, LSM14B, LUZP2, LZTS2, MAMDC4, MAN2A1, MAP1A, MAP1LC3C, MAP9, MAPK8IP1, MAPT, MASP2, MBL2, MBOAT4, MBP, MDFI, MECOM, MEF2B, MGAT5B, MIA, MMEL1, MMP11, MMP15, MMP16, MMP9, MPDU1, MRC1, MREG, MRPL18, MRPS25, MS4A5, MTMR1, MXRA8, MYBPC2, MYH4, MYLK, MYO3B, MYO5B, MYOD1, NACAD, NADK, NAMPT, NAXD, NCAN, NDP, NDUFS8, NEDD4L, NEFL, NEIL3, NETO1, NFIL3, NGF, NMUR1, NOTUM, NPAS2, NPR3, NPVF, NPY4R, NR4A2, NR4A3, NRN1, NRP1, NTN3, NTNG2, NUAK2, NXPH2, OCA2, OCLN, OR8G5, OSBPL7, OTOF, OTOP2, OXR1, P2RX4, P2RY11, PANX2, PARP4, PCBP1, PCDH10, PCDH12, PCDH15, PCDH18, PCDHA1, PCDHA8, PCDHB3, PCK1, PCOLCE2, PCSK9, PDE10A, PDE3A, PDE8B, PDK2, PDK4, PDLIM1, PDZD8, PELI1, PHACTR2, PHF1, PIAS4, PIK3IP1, PIK3R3, PIP5K1B, PITX1, PKDCC, PLA2G3, PLA2G4A, PLAGL2, PLCD1, PLCD4, PLCL1, PLG, PLP1, PLPPR2, PLSCR4, PLVAP, PLXNB1, PNCK, PNOC, PNPLA3, PNPLA7, POPDC2, POU3F1, PPFIBP2, PPP1R14B, PPP2R5B, PRDM13, PRELP, PRKAR1B, PRKCB, PRKCZ, PRLHR, PRRT2, PRSS2, PRSS48, PSPH, PTAFR, PTBP3, PTGDS, PTGS2, PTK2B, PTPN3, PYCR1, PYGM, PYROXD2, QDPR, RAB20, RAB34, RAB39B, RACGAP1, RAPGEF4, RASGEF1B, RASGRP1, RASL10B, RASSF2, RC3H2, RCAN3, REEP3, RFPL4B, RGS12, RGS16, RGS7BP, RHCG, RHOQ, RHPN2, RIBC1, RIMS1, RLN3, RND1, RND3, RNF11, RNF151, RRAGD, RRBP1, RSPO1, RUNX2, RXFP3, RYR2, S100A10, SACK1H, SALL3, SANBR, SCG2, SCN4A, SDK1, SDR42E2, SDSL, SEMA3C, SERPINE2, SESN1, SESN3, SETD1B, SFRP1, SGCG, SH3RF1, SIK1, SIPA1L1, SIX4, SIX6, SKOR1, SLC10A4, SLC12A3, SLC16A9, SLC24A5, SLC25A33, SLC29A4, SLC39A4, SLC44A4, SLC47A1, SLC4A4, SLC6A8, SLC7A6, SLC9A2, SLCO2B1, SLCO4A1, SLIT1, SLIT3, SMPD3, SNRPD2, SNTG2, SNX10, SORT1, SOST, SP5, SP8, SPA17, SPATA4, SPON1, SRP68, ST14, ST6GAL1, ST8SIA3, ST8SIA4, STARD10, STEAP3, STMN1, STOM, SULF2, SUMO3, SYNGR2, SYNM, TAFA5, TAGLN3, TAMALIN, TBPL2, TBR1, TBX20, TDRD6, TEX2, TFAP2C, TFAP2E, TG, TGFB1, TGFBR3, TIPE2, TMED4, TMEM130, TMEM178A, TMEM263, TMEM38A, TMEM47, TMEM51, TMEM59L, TMPRSS4, TNC, TNFSF11, TNS1, TOX, TPH2, TPRG1L, TRAF5, TRIM71, TRPV4, TSEN34, TSHZ1, TTLL9, TTR, TTYH2, TVP23B, TYRP1, UACA, UBE2A, UCP3, UGCG, UGT1A1, ULK1, UPP2, URGCP, USP28, USP36, VASP, VDR, VGF, VGLL2, VIM, VIPR1, VIPR2, VTCN1, VWF, WASF3, WIF1, XDH, XKR6, YBEY, YJEFN3, ZBTB16, ZBTB4, ZBTB42, ZCCHC24, ZFP36L2, ZNF395, ZNF488, ZNF516, ZNF703, ZNF804A

Column: 12864_2017_3518_MOESM4_ESM.xlsx-DRSC_scores-Human_Symbol
Genes (709): ABCA12, ABCB11, ABCC8, ACAN, ACKR4, ACOT7, ACSL3, ACTRT2, ADAMTS10, ADAMTS13, ADAMTS9, ADCY2, ADCY5, ADCY8, ADD3, ADGRB2, ADGRB3, ADIPOQ, ADM2, ADRA1A, ADRA1B, ADRA1D, ADRA2A, ADRA2B, ADRA2C, ADRB1, ADRB2, ADRB3, AEBP1, AGL, AHNAK2, AK5, AKAP6, ALG13, ALKAL2, ALMS1, ALX4, AMPD3, ANGPTL2, ANGPTL6, ANGPTL7, ANK3, ANKEF1, ANKRD10, ANKRD2, ANKRD35, ANKRD6, ANTXR2, ANXA5, AOX1, AP1S3, APOD, APOF, APOL3, APOL4, AQP12A, AQP12B, AR, AREG, ARHGAP21, ARHGAP45, ARHGEF33, ARHGEF4, ARL4C, ARL4D, ARRDC2, ATP1A1, ATP1A3, ATP2A1, ATP9B, AVPR2, B3GNT2, BACH2, BATF3, BBS12, BCAP31, BCAR3, BCL11A, BCL7B, BCO1, BHLHE40, BLK, BLVRB, BMERB1, BNIP3, BSX, BTK, C10orf90, C1QTNF12, C1QTNF3, C1QTNF4, C1QTNF6, C1QTNF8, C3AR1, C5, C9, CALCR, CALCRL, CALD1, CAMKV, CANT1, CAP2, CAPG, CAPN2, CAPRIN2, CARTPT, CASR, CAST, CBLN1, CBX3, CCDC125, CCDC178, CCDC87, CCN1, CCNI, CD151, CD226, CD28, CD82, CDC50A, CDH1, CDH13, CDH3, CENPV, CERS1, CFAP107, CFB, CHN2, CLDN17, CLDN4, CLDN5, CLDN7, CLDN8, CLIP3, CLOCK, CMKLR2, CNGB3, CNKSR1, COCH, COL11A1, COL17A1, COL24A1, COL27A1, COL28A1, COL4A1, COL4A2, COL5A3, COL6A1, COL8A1, COL9A2, CORO1C, CPLX3, CPNE4, CRACDL, CRHBP, CRYBA2, CSNK1E, CSPG4, CSPG5, CSRNP1, CSRP1, CTDSPL, CTH, CTSL, CTSV, CUTA, CYB5R2, CYCS, CYFIP1, CYGB, CYP2J2, CYP2U1, CYTH1, DAB1, DACT1, DBX1, DCLK1, DCTN1, DCUN1D4, DCXR, DENND3, DGAT1, DHRS7C, DHX32, DIRAS2, DIRAS3, DISP2, DLX3, DLX4, DMP1, DMXL2, DNAH1, DNAH5, DNAH8, DNAJC22, DNASE1L3, DNHD1, DRC11, DRC2, DRD1, DRD2, DRD3, DRD4, DRD5, DSPP, DUSP14, ECE1, EGF, ELFN1, ELN, EPHA4, ERBB2, ERC1, ESAM, ESYT1, EVPL, EVX1, EXO5, EXT2, EYA4, EZH1, EZR, F3, F5, FABP7, FAM167A, FAM169A, FAM47A, FAM47B, FAM47C, FANCD2, FASLG, FAT2, FCER1A, FEZ1, FGA, FGF11, FGF5, FGF8, FGFBP2, FGFR4, FHOD1, FIBCD1, FLI1, FLVCR1, FMO5, FOXG1, FRMD3, FRRS1L, FRY, FSCN2, GABRR3, GALNT9, GALR1, GATA1, GATA2, GCSH, GDF3, GDF6, GGH, GHR, GJA1, GK5, GLUL, GPC4, GPNMB, GPR12, GPR151, GPR161, GPR17, GPR27, GPR3, GPR6, GRHPR, GRIK3, GRIN2B, GRM4, GULP1, HABP2, HBEGF, HBP1, HBZ, HCN3, HIBCH, HNMT, HOXA13, HOXA9, HPS1, HRH2, HS3ST1, HS3ST3A1, HS3ST3B1, HS3ST4, HS3ST5, HS6ST3, HSBP1, HSD17B12, HSPA12B, HTR1A, HTR1B, HTR1D, HTR1E, HTR1F, HTR4, HTR5A, HTR6, HTR7, HUNK, IFI27L2, IFIT1, IFIT5, IL12RB2, ING1, INPP5D, ISL1, ISLR2, ITGA1, ITGAM, JAK3, JAM3, KAT6B, KCNAB2, KCNC4, KCNJ13, KCNN1, KCTD4, KHDRBS3, KIAA1549L, KIF26A, KIF3C, KLF2, KLF4, KLHDC8B, KMT5B, KRT8, LCP2, LCT, LCTL, LDLR, LGALS3BP, LGR4, LIMK2, LIPE, LMNA, LMO2, LMTK1, LMX1B, LRFN4, LRRC10B, LRRN1, LRTM1, LSAMP, LSM1, LSM14B, LUZP2, LZTS2, MAMDC4, MAN2A1, MAP1A, MAP1LC3C, MAP9, MAPK8IP1, MAPT, MASP2, MBL2, MBOAT4, MBP, MDFI, MECOM, MEF2B, MEFV, MGAT5B, MIA, MMEL1, MMP11, MMP15, MMP16, MMP9, MPDU1, MRC1, MREG, MRPL18, MRPS25, MS4A1, MS4A10, MS4A12, MS4A14, MS4A15, MS4A18, MS4A2, MS4A3, MS4A4A, MS4A5, MS4A6A, MS4A6E, MS4A7, MS4A8, MTMR1, MXRA8, MYBPC2, MYH1, MYH4, MYLK, MYO3B, MYO5B, MYOD1, NACAD, NADK, NAMPT, NAXD, NCAN, NDP, NDUFS8, NEDD4L, NEFL, NEIL3, NETO1, NFIL3, NGF, NMUR1, NOTUM, NPAS2, NPR3, NPVF, NPY4R, NR4A2, NR4A3, NRN1, NRP1, NTN3, NTNG2, NUAK2, NXPH2, OCA2, OCLN, OR8G5, OSBPL7, OTOF, OTOP2, OXR1, P2RX4, P2RY11, PANX2, PARP4, PCBP1, PCBP2, PCBP3, PCDH10, PCDH12, PCDH15, PCDH18, PCDHA1, PCDHA8, PCDHB3, PCK1, PCOLCE2, PCSK9, PDE10A, PDE3A, PDE8B, PDK2, PDK4, PDLIM1, PDZD8, PELI1, PHACTR2, PHF1, PIAS4, PIK3IP1, PIK3R3, PIP5K1B, PITX1, PKDCC, PLA2G3, PLA2G4A, PLAGL2, PLCD1, PLCD4, PLCL1, PLCL2, PLG, PLP1, PLPPR2, PLSCR4, PLVAP, PLXNB1, PNCK, PNOC, PNPLA3, PNPLA5, PNPLA7, POPDC2, POU3F1, PPFIBP2, PPP1R14B, PPP2R5B, PRDM13, PRELP, PRKAR1B, PRKCB, PRKCZ, PRLHR, PROCA1, PRRT2, PRSS1, PRSS2, PRSS3, PRSS36, PRSS48, PRSS53, PSPH, PTAFR, PTBP3, PTGDS, PTGS2, PTK2B, PTPN3, PYCR1, PYCR2, PYGM, PYROXD2, QDPR, RAB20, RAB34, RAB39A, RAB39B, RAB42, RACGAP1, RAPGEF4, RASD1, RASD2, RASGEF1B, RASGRP1, RASL10B, RASSF2, RC3H2, RCAN3, REEP3, RFPL1, RFPL2, RFPL3, RFPL4A, RFPL4B, RGS12, RGS16, RGS7BP, RHCG, RHOQ, RHPN2, RIBC1, RIMS1, RIMS2, RLN3, RND1, RND3, RNF11, RNF151, RRAGD, RRBP1, RSPO1, RUNX2, RXFP3, RYR1, RYR2, RYR3, S100A10, SACK1H, SALL3, SANBR, SCG2, SCN4A, SDK1, SDR42E2, SDSL, SEMA3C, SERPINE2, SESN1, SESN3, SETD1B, SFRP1, SGCG, SH3RF1, SIK1, SIPA1L1, SIX4, SIX6, SKOR1, SLC10A4, SLC12A3, SLC16A9, SLC24A5, SLC25A33, SLC29A4, SLC39A4, SLC44A4, SLC47A1, SLC4A4, SLC6A1, SLC6A11, SLC6A12, SLC6A13, SLC6A6, SLC6A8, SLC7A6, SLC9A2, SLCO2B1, SLCO4A1, SLIT1, SLIT3, SMPD3, SNRPD2, SNTG2, SNX10, SORT1, SOST, SP5, SP8, SPA17, SPATA4, SPON1, SRP68, ST14, ST6GAL1, ST8SIA3, ST8SIA4, STARD10, STEAP3, STMN1, STOM, SULF2, SUMO3, SYNGR2, SYNM, TAFA5, TAGLN3, TAMALIN, TBPL2, TBR1, TBX20, TDRD15, TDRD6, TEX2, TFAP2C, TFAP2E, TG, TGFB1, TGFBR3, TIPE2, TMED4, TMEM130, TMEM178A, TMEM263, TMEM38A, TMEM47, TMEM51, TMEM59L, TMPRSS4, TNC, TNFSF11, TNS1, TOX, TPH2, TPRG1L, TRAF5, TRIM71, TRIML2, TRPV4, TSEN34, TSHZ1, TTLL9, TTR, TTYH2, TVP23B, TYRP1, UACA, UBE2A, UCP3, UGCG, UGT1A1, ULK1, UPP2, URGCP, USP28, USP36, VASP, VDR, VGF, VGLL2, VIM, VIPR1, VIPR2, VTCN1, VWF, WASF3, WIF1, XDH, XKR6, YBEY, YJEFN3, ZBTB16, ZBTB4, ZBTB42, ZCCHC24, ZFP36L2, ZNF395, ZNF488, ZNF516, ZNF703, ZNF804A
